Source: Rummagene, which extracts columns of genes from supplementary tables. Genes are given as human symbols even where the study used another organism, and not in the table's order.

Genes (25): BCL2L14 CDH17 CDHR5 CDX1 CDX2 CEACAM5 CEACAM6 FBP1 FUT3 GCNT3 HNF4A LGALS4 MEP1A MST1R MUC13 MUC17 MUC2 MUC3B PTK6 SI TFF1 TM4SF4 TM4SF5 TSPAN8 UGT1A9
Column: 94-6603003a.nxml--Unnamed_1
Caption: involved in cellular processes associated with cancer, including cell adhesion, signalling, proliferation, and apoptosis (**Table 4**)  Selected categories/genes from Gene Ontology (GO) analysis of genes specifically upregulated in MOC compared to other histological subtypes of ovarian cancerLGALS4CDH17CEACAM5CEACAM6MST1RPTK6TM4SF4TM4SF5TM4SF3BCL2L14MUCDHLMUC13MUC3BMUC17MUC2TFF1FUT3SIGCNT3UGT1A9FBP1MEP1ACDX1HNF4ACDX2

Paper: PMC2361366
